Paper: PMC13759784
Source: Rummagene, which extracts columns of genes from supplementary tables. Genes are given as human symbols even where the study used another organism, and not in the table's order.

Column: Table2.xlsx-Significant_SNP_Functional_Anno-Codon_Ref
Genes (9): CGA, GCA, GCG, GGCT, GGT1, GUCY2C, QPCT, SERPINA1, TAT
